Paper: PMC5096383
Source: Rummagene, which extracts columns of genes from supplementary tables. Genes are given as human symbols even where the study used another organism, and not in the table's order.

Column: v1.xml-Table_1-Gene
Genes (14): ASIC1, CACNA1B, CASR, CHRNA7, GRIK2, GRIN2B, KCNK2, KCNK9, KCNMA1, NALCN, PLCD1, SLC12A8, TRPM7, TRPV1
